Paper: PMC10690992
Gene lists read by software from the paper's tables and supplementary files (Rummagene). Names were converted to human gene symbols, whatever the organism studied; row order is not kept.

Column: 12967_2023_4634_MOESM1_ESM.docx-4-ABCB1
Caption: A total of **1**  Additional file 1: Figure S1. The workflow of the study cohort and external cohort. Figure S2. PIKK pathogenic mutations were associated with higher mutational loads in NSCLC. (A) The TMB in PIKK-Mut and PIKK-WT NSCLC patients from the external cohort. (B) The comparison of TMB between different PIKK mutational status and histological subtypes in the external cohort. (C) The MSI in PIKK-Mut and PIKK-WT SCC patients from the study cohort. (D) The comparison of CIS stratified by both the PIKK mutational status and histological subtypes in the study cohort. (E) The oncoprint plot of NSCLC patients without any PIKK mutations from the study cohort. CNV, copy-number variation. Figure S3. The CNV enriched in PIKK-mutated patients. (A, B) The comparison of chromosome arm CNV (A) and gene-level CNV (B) between PIKK-mutated and PIKK-WT patients from the study cohort. The analyses were done using Fisher’s exact test, and all multiple comparisons were corrected by the Benjamini & Hochberg approach. Figure S4. The relationship between FA/HR mutations and demographic/clinical characteristics in the study cohort. (A-C) The age (A), sex (B), and histological subtype (C) differences in PIKK-mutated patients with different FA/HR mutational statuses. Figure S5. Patients with both PIKK and FA/HR mutations were associated with more nucleotide-level alterations. (A-C) The comparison of TMB (A), CIS (B), and MSI (C) in PIKK-mutated NSCLC patients with different FA/HR mutational statuses. Figure S6. PIKK and FA/HR co-mutations were associated with higher nucleotide-level changes and worse prognosis. (A, B) The comparison of TMB in NSCLC patients with different PIKK and FA (A) or HR (B) mutational statuses in the study cohort. (C, D) The comparison of CIS in NSCLC patients with different PIKK and FA (C) or HR (D) mutational statuses in the study cohort. (E, F) The comparison of MSI frequency in NSCLC patients with different PIKK and FA (E) or HR (F) mutational statuses in the study cohort. (G-I) The comparison of TMB in NSCLC patients with different PIKK and FA/HR mutational statuses in the external cohort. (J, K) Kaplan-Meier curve of overall survival in NSCLC patients from the external cohort in strata of different PIKK and FA (J) or HR (K) mutational statuses. Figure S7. CNV and pathways enriched in ATM-mutated versus ATR-mutated patients. (A, B) The gene-level CNV (A) and chromosome arm-level CNV (B) that were enriched in ATM-mutated or ATR-mutated patients. The analyses were done using Fisher’s exact test, and all multiple comparisons were corrected by the Benjamini & Hochberg approach. (C, D) The gene ontology analysis of mutated genes enriched in ATM-mutated patients (C) or ATR-mutated patients (D). Figure S8. The association of ATM/ATR and FA/HR co-mutations and various molecular and clinical characteristics. (A, B) The comparison of TMB in NSCLC patients from the study cohort who were stratified by different ATM/ATR and FA (A) or HR (B) mutatio [...]
Genes (17): ADGRB3, B2M, BRIP1, BMPR1A, BARD1, BTK, BLM, ALK, AURKB, BRCA2, AXIN2, ASCL4, BAP1, BRD4, EMSY, BRCA1, CCNE1

Column: 12967_2023_4634_MOESM1_ESM.docx-4-LZTR1
Genes (17): MSH2, MAP2K4, MPL, MITF, NPM1, MSH6, MAP3K4, NBN, MYC, NOTCH1, NF1, MDM2, MLH1, MCL1, MLH3, MEN1, MECOM

Column: 12967_2023_4634_MOESM1_ESM.docx-4-EPHA2
Genes (17): EPHA5, FANCL, GATA3, FANCF, FGFR2, FH, FANCG, ERCC2, EXT1, FANCC, FANCE, FGFR4, GATA4, ERCC5, FBXW7, FLT1, FANCA

Column: 12967_2023_4634_MOESM1_ESM.docx-4-PKHD1
Genes (17): RUNX1T1, PRKCI, SGK1, RRM1, POT1, POLD1, RPTOR, PRF1, PTCH1, RAD54L, SETBP1, SMAD3, RET, PTPN11, PRSS1, ROS1, RUNX1

Column: 12967_2023_4634_MOESM1_ESM.docx-4-CDC73
Genes (17): CDH1, DENND1A, EPAS1, CEBPA, CHD8, CSF1R, CEP57, CDKN1B, CYP2C19, CRKL, CHEK1, CDK12, CHEK2, DDR2, CDK8, CYLD, CHD4

Column: 12967_2023_4634_MOESM1_ESM.docx-4-NRAS
Genes (17): PKD1, PDK1, PDE11A, NTRK1, PARP1, PALB2, NSD1, PALLD, PAX5, PBRM1, PKD2, NTRK3, PIK3R2, PDGFRB, PDCD1, PRKN, PDGFRA

Column: 12967_2023_4634_MOESM1_ESM.docx-4-GNAQ
Genes (17): IGF1R, GRIN2A, KMT2C, IDH1, IDH2, ZNF703, GSTM5, LHCGR, KDM5A, INPP4B, KDR, HNF1A, HDAC2, KRAS, IGF2, GRM8, KLLN

Column: 12967_2023_4634_MOESM1_ESM.docx-4-SMO
Genes (16): SPRY4, WAS, SRC, TERT, TOP2A, TSC1, TGFBR2, TTF1, STK11, TNFRSF11A, SOX2, XPC, CCN6, WRN, WT1, STAG2
